Source: Rummagene, which extracts columns of genes from supplementary tables. Genes are given as human symbols even where the study used another organism, and not in the table's order.

Genes (22): ACE, AGT, ANKRD26, BMP4, CHRM3, CYP11A1, IGF1, KCNK3, KCNK9, KCNN4, KIT, KRAS, NPPA, PDGFRA, PECAM1, POMC, PTPRC, RYR1, SLC4A1, TG, WWOX, XYLT2
Column: 1752-0509-4-97-S3.XLS-HT-Unnamed_1
Caption: likely to be the causal genes for HT and T2D GWAS signals (Additional File **3**)  Additional file 3Supplemental Table 2. List of predicted potential causal genes associated HT and T2D GWAS SNPs. List of predicted potential causal genes associated HT and T2D GWAS SNPs  Click here for file

Genes (18): ABCC8, ACACA, AQP2, CBL, CDKN1B, FTO, GHRL, GPAM, HRH1, IDE, INS, KCNJ11, LEPR, PPARA, PPARG, SOX4, WFS1, WWTR1
Column: 1752-0509-4-97-S3.XLS-T2D-Gene_Symbol

Genes (111): ABCB1, ACADSB, ACE, ACE2, ACSM3, ADD1, ADD2, ADD3, ADM, ADRA1A, ADRA2B, ADRB1, ADRB2, AGT, AGTR1, AGTR2, ALOX12, APOB, APOE, ATP1A1, ATP1B1, ATP2B1, BDKRB1, BDKRB2, BMPR2, CABCOCO1, CACNA1C, CACNB2, CALCA, CAT, CCR2, CES1, COMT, CSK, CYBA, CYP11B2, CYP17A1, CYP1A2, CYP2C8, CYP2C9, CYP2J2, CYP3A5, CYP4A11, CYP4B1, CYP4F2, ECE1, EDN1, EDN2, EDNRA, FGF5, GCK, GJA5, GNAS, GNB3, GRK4, HGF, HLA-DRB1, HMOX1, HSD11B1, HSD11B2, HTR2A, IL1B, INSR, ITGA2, KLK1, KYNU, LDLR, LEP, LEPR, LPCAT3, LRP5, MTHFR, MTR, NANOS2, NLRP3, NOS2, NOS3, NPPB, NPPC, NPR2, NPR3, PLCD3, PLEKHA7, PNMT, PON1, PPARGC1A, PTGIS, REN, RGS5, RNLS, SAA1, SCN7A, SCNN1B, SCNN1G, SELE, SERPINE1, SH2B3, SLC12A1, SLC12A3, SLC14A2, SLC6A2, SLC8A1, TBX3, TBX5, TH, TRHR, ULK3, ULK4, UTS2, WNK4, ZNF652
Column: 1752-0509-4-97-S2.XLS-HT-Unnamed_1
Caption: by multiple sources as disease-associated (the 'Intersection' genes, Methods, Fig. 3A and Additional File **2**)  Additional file 2Supplemental Table 1. List of curated HT- and T2D associated gene sets. List of curated HT- and T2D associated gene sets  Click here for file

Genes (188): ABCC8, ACE, ACP1, ADAMTS9, ADH1C, ADIPOQ, ADIPOR1, ADIPOR2, ADM, ADRA2B, ADRB2, ADRB3, AGER, AGT, AGTR1, AHSG, AKR1B1, AKT2, ALDOB, ANXA1, APOA1, APOA4, APOB, APOE, APOM, ATF6, BCHE, BTC, CACNA1A, CACNA1B, CACNA1C, CACNA1D, CACNA1E, CACNA1G, CAMK1D, CAPN10, CASQ1, CCL2, CCL5, CDC123, CDK11A, CDKAL1, CDKN2A, CDKN2B, CLPS, CMA1, CRP, CTLA4, DIO2, DRD2, DUSP12, ENPP1, EPHX2, EXOG, F3, FABP2, FOXC2, FTO, FXN, GCGR, GCK, GHRL, GNB3, GPD2, GYS1, HFE, HHEX, HLA-DQB1, HLA-DRB1, HMOX1, HNF1A, HNF1B, HNF4A, IAPP, ICAM1, IDE, IFNG, IGF1, IGF2BP2, IKBKB, IL6, IL6R, IMMP2L, INS, INSR, IRS1, IRS2, IRS4, ITGA2, ITGB3, JAZF1, KCNA7, KCNJ11, KCNQ1, KLF1, KLF7, LEP, LEPR, LGR5, LIPC, LIPH, LMNA, LPL, LTA, MAFA, MAPK1, MAPK10, MAPK3, MAPK8, MAPK8IP1, MAPK9, MET, MMP9, MTHFR, MTOR, MTTP, NEUROD1, NEUROG3, NOS2, NOS3, NOTCH2, NPPB, NPY, NR3C1, NRF1, OPRM1, PARP1, PAX4, PCK1, PCSK2, PDX1, PIK3CA, PIK3CB, PIK3CD, PIK3CG, PIK3R1, PIK3R2, PIK3R3, PIK3R5, PKLR, PKM, PON1, PPARA, PPARG, PPARGC1A, PPP1R3A, PRKCD, PRKCE, PRKCZ, PSMA6, PTEN, PTGES2, PTGS2, PTPN1, REG1A, RETN, RXRG, SELL, SLC2A2, SLC2A4, SLC30A10, SLC30A8, SOCS1, SOCS2, SOCS3, SOCS4, SOD2, SORBS1, SREBF1, STX1A, SUMO4, TCF4, TCF7L2, TFAP2B, THADA, THBS2, TNF, TNFRSF1A, TNFRSF1B, TSPAN8, UCP1, UCP3, UTS2, VDR, VEGFA, VLDLR, WFS1, WRN
Column: 1752-0509-4-97-S2.XLS-T2D-Unnamed_1

Paper: PMC2917432
